Source: Rummagene, which extracts columns of genes from supplementary tables. Genes are given as human symbols even where the study used another organism, and not in the table's order.

Genes (7): HSP90AA1, HSP90AB1, HSPA13, HSPA1A, HSPA5, HSPA6, HSPA8
Column: 12862_2019_1524_MOESM4_ESM.xlsx-phastCons_scores-gene; 12862_2019_1524_MOESM3_ESM.xlsx-CONACC_output-gene; 12862_2019_1524_MOESM1_ESM.xlsx-Chaperone_CDS-Gene_ID
Caption: by the phastCons algorithm [61, 62]. Base-by-base phastCons scores are available in Additional file **4**  Additional file 4. phastCons scores across chaperone promoters derived from (i) a substitution model fitted to all species and (ii) a substitution model fitted to Notothenioidei. bp numbers negatively descend in 3' - 5' order across promoters beginning at 5' end of 1st exons

Paper: PMC6836667
